Source: Rummagene, which extracts columns of genes from supplementary tables. Genes are given as human symbols even where the study used another organism, and not in the table's order.

Genes (27): A1CF, B4GALT1, CCDC18, CPS1, DACH1, GNAS, HLA-DQB1, HLF, HNF4A, HNF4G, INHBC, INSR, KIAA0319, MLXIP, MXD3, NRG4, PNPLA3, PSORS1C1, QRICH2, RAI14, SLC16A9, TFDP2, TM4SF4, TRIM46, USP2, USP34, ZBTB4
Column: 13577_2024_1128_MOESM1_ESM.xlsx-Supplementary_Table1-Unnamed_4

Paper: PMC11551075
